Gene lists read by software from the paper's tables and supplementary files (Rummagene). Names were converted to human gene symbols, whatever the organism studied; row order is not kept.

Genes (81): HIF1A PRDX3 KEAP1 ADCY3 PFKP PGK1 CASP3 ACSL1 NFE2L2 NANOG H3-3B HMOX1 GSK3A GPX1 HPRT1 HSP90AA1 BID FASN XBP1 ADCY9 H3-3A BAX HDAC2 SOD1 MORF4L2 AKR1B1 EGFR REST STAT3 ATP5MG SCD NFKB2 CPT2 IGFBP4 NOS2 GAPDH GPX4 ACTB PRDX1 ELOVL6 AQP3 POU5F1 CDX2 SLC2A3 ACSL3 ACSL6 IGFBP2 PPIA HSPA1A PPARG GFPT2 CPT1B ADCY6 ACAT1 ATF4 SOD2 SLC2A1 CASP9 MTIF3 PAF1 G6PD BMP15 CAT IGF1R PPARGC1A PPARA ACACA HSF1 RGS2 SLC2A4 SREBF1 FADS2 SLC2A5 DDIT3 TFAM CDH1 NDUFA1 HMGCS1 LIPE GPAM SDHA
Column: 41598_2020_72221_MOESM1_ESM.docx-1-Gene
Caption: from individual blastocysts (n = 90; minimal of 5 replicates per group) collected at **1**  Supplementary Information

Paper: PMC7518437
